Paper: PMC6449734
Source: Rummagene, which extracts columns of genes from supplementary tables. Genes are given as human symbols even where the study used another organism, and not in the table's order.

Column: main.nxml--Gene_symbol
Caption: genes at the central of the predicted interaction network were identified (Fig. 2 and **Table 4**)  Top 19 genes with highest connectivity in predicted interaction networkNDC80KIF20ANEK2NUF2KIF2CTPX2BIRC5KIF4ASPAG5CDC25CKIFC1TRAIPTROAPGTSE1TACC3PSRC1STMN1CENPLTUBA3E
Genes (14): AMIGO3 C19orf12 C21orf58 COL2A1 NEK2 NUF2 OR8A1 PLEKHF1 POP4 PSRC1 TSBP1 UQCRFS1 URI1 VSTM2B

Column: main.nxml--Gene_Symbol
Genes (18): BIRC5 CENPL GTSE1 KIF2A KIF2C KIF4A KIFC1 NDC80 NEK2 NUF2 PSRC1 SPAG5 STMN1 TACC3 TPX2 TRAIP TROAP TUBA3E
